Paper: PMC12905938
Gene lists read by software from the paper's tables and supplementary files (Rummagene). Names were converted to human gene symbols, whatever the organism studied; row order is not kept.

Column: 12933_2026_3082_MOESM1_ESM.docx-0-Nearby_gene
Genes (10): GCKR, CILP2, NTAN1, FADS1, ZPR1, TMEM258, MYRF, ELOVL2, FADS2, TMEM229B

Column: 12933_2026_3082_MOESM1_ESM.docx-1-Nearby_gene
Genes (40): SLC30A8, PSMD6, JAZF1, KCNJ11, GLIS3, HNF1B, ARAP1, TCF7L2, HMG20A, VPS26A, PROX1, ZBED3, GCK, GRB14, CDKAL1, PRC1, IGF2BP2, MAEA, AP3S2, IRS1, FTO, DUSP9, ZFAND6, MTNR1B, ADAMTS9, KLF14, THADA, SPRY2, GCKR, SRR, ADCY5, VPS13C, TP53INP1, CDC123, UBE2E2, ZFAND3, BCL11A, PTPRD, RBMS1, KCNQ1

Column: 12933_2026_3082_MOESM1_ESM.docx-2-Gene
Genes (5): CDKAL1, GP2, FTO, SMIM29, CCDC9B

Column: 12933_2026_3082_MOESM1_ESM.docx-3-Genes
Genes (48): CELSR2, TRIM5, SUGP1, FN1, PCSK9, HNF1A, HPR, RIN2, ACVR1C, SCARB1, APOC1, TIMD4, GPAM, DOCK6, ABO, EIF4B, GCKR, LPL, SPC24, EVI5, REEP3, PROCR, ABCA1, LDLR, CYP7A1, HMGCR, CETP, EEPD1, TBC1D22B, AFF1, APOB, SREBF2, FADS1, MMAB, MACO1, APOA5, LIPC, DOCK7, HBS1L, IGF2BP2, TOP1, MCU, AGT, DCPS, TBL2, PKD1L3, LPA, SLC22A4

Column: 12933_2026_3082_MOESM1_ESM.docx-5-Nearest_gene
Genes (42): FADS1, AHR, ABCA1, CD300LG, NUTF2, MACO1, HLA-DQA1, GALNT2, ABO, AFF1, LIPC, TRIM5, LPL, PCSK9, CYP26A1, MSL2, DUSP3, TRIB1, GSTA2, TOMM40L, APOE, ANGPTL8, HMGCR, NTN5, CETP, ABCG8, TTC39B, SERPINA1, APOB, VTN, COBLL1, ANGPTL4, TMPRSS11E, MAU2, ZPR1, TM6SF2, GCKR, MISFA, CELSR2, VEGFA, CPT1A, PRKAG3
